Paper: PMC12546916
Gene lists read by software from the paper's tables and supplementary files (Rummagene). Names were converted to human gene symbols, whatever the organism studied; row order is not kept.

Column: 41467_2025_64337_MOESM1_ESM.docx-3-Unnamed_1
Genes (14): IKZF1, ERG, TLE1, TET1, PIP4K2A, ARID5B, CDKN2A, IGF2BP1, BMI1, CEBPE, ELK3, BAK1, LHPP, GATA3

Column: 41467_2025_64337_MOESM1_ESM.docx-6-Locus; 41467_2025_64337_MOESM1_ESM.docx-16-Closest_gene
Genes (9): IKZF1, ARID5B, SLC37A4, ZNG1A, FAM174A, NDN, TMEM132D, CNTN4, TSLIG3A

Column: 41467_2025_64337_MOESM1_ESM.docx-8-Gene
Genes (35): SNRPN, DRC12, SNURF, TMEM25, TRNT1, PHLDB1, DPAGT1, RAN, UPK2, MCAM, STX2, SMIM35, HYOU1, RWDD4, CD3D, ING2, KMT2A, ADGRD1, TRAPPC11, MKRN3, UBE4A, CD3G, FAM174A, NECTIN1, CDKN2AIP, RIMBP2, DDX6, WASHC1, NDN, WDR36, CXCR5, SCN4B, JAML, CRBN, ST8SIA4
